Paper: PMC10806294
Gene lists read by software from the paper's tables and supplementary files (Rummagene). Names were converted to human gene symbols, whatever the organism studied; row order is not kept.

Column: mmc1.docx-0-Antibody
Genes (9): GLP1R IKBKB OXTR PMCH SIM1 SMAD6 SMAD7 TGFB1 TGFB2
